Paper: PMC12856915
Source: Rummagene, which extracts columns of genes from supplementary tables. Genes are given as human symbols even where the study used another organism, and not in the table's order.

Column: ja5c12522_si_001.pdf-0-S9
Genes (7): RPS17, RPS19, RPS20, RPS16, RPS15, RPS13, RPS21
